Paper: PMC7875126
Gene lists read by software from the paper's tables and supplementary files (Rummagene). Names were converted to human gene symbols, whatever the organism studied; row order is not kept.

Column: Table_1.DOCX-0-TFs
Caption: negative, and ARNTL2 expression was influenced by 24 TFs (21 positive and 3 negative; **Supplementary Table S1**)  Relationship between signature genes and transcription factors  Click here for additional data file
Genes (60): BACH1, BRCA1, CBX3, CBX7, CDK2, CDK8, CENPA, DNMT1, E2F1, E2F3, E2F6, E2F7, EED, ELK1, EP400, ETS1, EZH2, FOS, FOSL1, FOSL2, FOXA2, FOXK1, FOXM1, H2AX, HCFC1, HDAC2, HIF1A, HNF1B, IRF1, JMJD6, KDM1A, KDM5A, LIN9, LMNB1, MYBL2, MYH11, NCAPG, PML, POLR2B, POLR3A, POLR3G, PRKDC, RARG, SAP30, SMAD3, SMC1A, SMC3, SNAI2, SSRP1, STAT1, STAT6, SUMO2, TCF21, TEAD1, TEAD4, TFAP2A, TRIM28, TTF2, WDR5, YY1
